Paper: PMC8585548
Source: Rummagene, which extracts columns of genes from supplementary tables. Genes are given as human symbols even where the study used another organism, and not in the table's order.

Column: JIR2021-6683411.nxml--Cytokines
Caption: pathway. Moreover, the regulatory effects of natural products on cytokines have been summarized in **Table 4**  Regulatory effect of natural products on cytokines in uveitisIL-1IL-2IL-4IL-6IL-8IL-10IL-12IL-17IL-18IL-21IL-23IL-27IL-32IL-33IL-35IL-37TNF-αTGF-βIFN-γVEGFMCP-1MMP-9
Genes (12): IL2 IL1B IL18 IL37 MMP9 IL6 CCL2 IL4 VEGFA IL27 IL17A IL10
